Paper: PMC2678155
Gene lists read by software from the paper's tables and supplementary files (Rummagene). Names were converted to human gene symbols, whatever the organism studied; row order is not kept.

Column: 1471-2164-10-126-S6.xls-Sheet1-Name
Caption: Figure 5. This module contained 23 proteins and 40 regulatory relationships (See Additional file **6**)  Additional File 6Annotation of nodes and edges in Figure5. Functional descriptions of the "Node" (genes and proteins participated in the module) are listed in "Notes" column. The regulatory relationships between nodes (edges) are supported by literature citations  Click here for file
Genes (21): HSPH1 TUBA4A DNAJA1 NDRG1 HSPA1A HSPA1B HSF2 SF3A2 HSPA8 TNFRSF1A HSPB1 BAG3 DNAJB6 GADD45A DNAJB1 PPP1R15A CDKN1A IFRD1 BAG1 SOD1 ALS2
